Paper: PMC4234172
Source: Rummagene, which extracts columns of genes from supplementary tables. Genes are given as human symbols even where the study used another organism, and not in the table's order.

Column: v1.xml-Table_1-Marker
Genes (6): CD24, CD34, CD38, CD44, PROM1, THY1
